Source: Rummagene, which extracts columns of genes from supplementary tables. Genes are given as human symbols even where the study used another organism, and not in the table's order.

Genes (64): MARVELD2, HDAC6, ITPR1, DNMT1, RGS1, ITPR2, GLIPR1, GPR183, EIF2B3, CDH2, TUT1, ZSCAN25, PLCG2, ZBTB3, ERBB2, FN1, HDAC11, HDAC5, SERPINE1, SLC2A3, GEM, ZNF3, HDAC4, NR4A3, KLLN, PRKCA, ZEB2, PGAP2, ADAMTS4, HIF1A, OSM, HDAC2, HDAC7, SLC52A3, PDE4B, SNAI1, DYDC1, VIM, SRGAP3, TWIST1, DDR1, RSPH1, HDAC8, PLCG1, ADCY1, IL6, ERBB3, DNMT3A, SNAI2, CDH1, C5AR1, ACP6, HDAC10, ZEB1, ITPR3, SOX17, CCN1, VEGFA, HDAC3, HDAC1, HDAC9, DNMT3B, DUSP1, NPAS3
Column: cancers-14-04620.nxml--Gene
Caption: 10−26, and cAMP-specific 3′,5′-cyclic phosphodiesterase 4B (PDE4B, p = 3.79 × 10−22) was observed (**Table 3**)  Correlation between RGS2 mRNA-Expression and mRNA expression of associated genes in the TCGA cohort (n = 299). A: TOP 15 genes that are positively correlated with RGS2. B: TOP 15 genes that are negatively correlated with RGS2. C: Co-expression of hallmark-genes for epithelial, mesenchymal translation. D: Hallmark genes for methylation. E: Genes that are associated with downstream signaling of RGS2 and hypoxia. Bold font indicates statistical significanceAC5AR1RGS1NR4A3GPR183DUSP1OSMIL6GEMADAMTS4C11ORF96SERPINE1CCN1GLIPR1PDE4BSLC2A3BZNF3C9ORF163ZBTB3ZSCAN25MARVELD2NPAS3RSPH1SLC52A3DYDC1KLLNPGAP2SOX17SRGAP3TUT1ACP6CVIMZEB2ZEB1FN1SNAI2TWIST1SNAI1CDH2ERBB2DDR1ERBB3CDH1DHDAC6HDAC11HDAC7HDAC4HDAC1HDAC3HDAC5HDAC10HDAC2HDAC9HDAC8DNMT1DNMT3ADNMT3BEEIF2B3VEGFAHIF1APLCG2PLCG1ITPR1ITPR3ITPR2ADCY1PRKCA

Paper: PMC9561967
